Source: Rummagene, which extracts columns of genes from supplementary tables. Genes are given as human symbols even where the study used another organism, and not in the table's order.

Genes (6): POLR2J3, CTPS1, SERINC5, SREK1, WDR26, CDK6
Column: 10875_2025_Article_1951.nxml-Table_1-Target_gene

Genes (47): PRAMEF7, ITGAE, KCTD19, STARD9, PIGA, SEMA3A, TWNK, BCOR, QRICH2, BCLAF1, DNAAF1, NPIPA5, PLEKHO1, DBH, PRAM1, TUBB1, ARSD, CNOT2, SYNGAP1, MYH7, LVRN, MOSMO, CCDC40, ETV6, SORL1, RNF168, ELL, F7, PABPC1, GRID1, KMT2C, ASXL1, ADGRA1, CDC27, TLK2, CYP21A2, GMPS, AMOTL2, DNMT3A, CUX1, HLA-DRB1, MFF, PTP4A1, HMCN1, HNRNPC, FAM20A, TDG
Column: 10875_2025_1951_MOESM1_ESM.xlsx-Table_S4_final-Unnamed_1

Genes (275): MTR, NYNRIN, TRMT1, SLC13A5, GCGR, TG, SH3YL1, TRIM63, ARSA, TGFB1I1, GPBP1L1, ZNF732, PKHD1L1, PKD1, CIPC, LAMA1, ZFP69, WFS1, TGM6, TCIRG1, PARD6G, GPR152, NLRP13, RORC, COL4A4, LRTM3, GLDC, COL1A2, CD2BP2, ZNF114, GJA3, NLRP6, DNTT, RAPGEF3, PAH, VHL, TNFRSF13B, HELZ2, NBAS, HECTD1, ALOXE3, STIL, C9orf43, PTPRF, MPO, MEI1, METTL5, ABHD17A, GFM1, TSPEAR, ZC3H13, CSGALNACT1, C9, HELQ, SMAD6, STAR, FGF8, NRDE2, SH3TC2, MEFV, HDGFL2, PJVK, ERBB3, ITSN2, ABCC10, PEX12, UEVLD, OAT, SLC12A7, TMEM8B, RAD51C, C1orf159, BIN2, ZNF407, ZMYM3, UMOD, SACK1C, NFKBIB, TUBB1, AK7, ITGA9, GON4L, NEIL1, TMEM67, FZD6, AGXT, LPA, VCPIP1, LACTBL1, PLEKHA5, F8, NSMF, MBD4, C2, SBDS, ACADSB, F7, RAB3GAP2, PDHX, PLD5, NDUFS8, CR2, HARS1, MAD1L1, CAV1, VSIG10L, PPARA, TTC3, TJAP1, PPEF2, DNAH8, SYNJ1, MZF1, COL18A1, PCBP3, CEP78, KRTAP13-4, MANBA, KCNN4, TMPRSS9, CIT, INKA2, P2RX6, DOHH, MANEA, TPK1, SMYD3, CYP26C1, TMPRSS2, PTGER3, XDH, NPAT, GNAT1, CWF19L1, HSD3B2, CAPN3, ALDOB, SLC6A19, OTOGL, CRYBG2, ZNF101, MAPRE2, TSEN54, RNF216, USP53, ZNF268, TBL3, FIG4, EP400, LRRC71, TGM5, LIG1, EZH2, TGM1, IQCE, NSMCE2, BCL9L, MAN2B1, NPC1, RASSF1, HYDIN, AHNAK2, RASSF2, CCT6B, NPC2, GALNS, TPP1, MTNAP1, FSIP2, F2, LSM4, ABCC12, VPS72, HMGCS2, KIF20B, DGAT1, SMLR1, C2orf42, CANT1, CAP1, PDE6B, TMEM184C, SPAG1, ABCC3, MYO15B, MASP1, FAH, DNAH2, OSBPL9, PIGV, SMAD9, ABCB1, XPC, SPICE1, MERTK, KIF15, OSMR, CHD3, PLXNB2, SGCE, PRDX1, PAPSS1, CLEC4M, COL4A3, PEX6, KIF26A, AIRE, PRX, DDX60, XIRP2, WDR75, FAM186A, PDZD4, CD207, NPHS2, BLNK, PIDD1, COMMD1, POLD3, HADHA, DLD, SULT2B1, UNC45A, GPR179, COMP, MLNR, GDA, RUBCN, MVK, ACAA1, SLC25A13, CERKL, GIMAP5, PLCE1, GNPTAB, MSH2, CFAP46, TFDP1, CIB1, TPO, EPS8L2, TPCN1, IFFO1, CTU1, CDON, STAB1, LIPN, ZNF626, SPECC1, BRIP1, SAMD7, KIF27, IFT122, ACY1, ZNF439, KAT6A, ANKRD12, STS, DDX20, FANCE, RYR1, DZIP1L, CEP164, TH, TP53RK, PAPSS2, CFH, ABCA1, MAML3, TRPC6, BAZ2A, DYNC2I1, DHCR7, ZNF557, CFHR5
Column: 10875_2025_1951_MOESM1_ESM.xlsx-Table_S5_final-Unnamed_1

Genes (217): SIT1, CCDC28B, N4BP3, RHOU, LOC128125822, GNLY, TNF, CD55, GIMAP7, SETD1A, H4C2, ALOX5AP, IER5L, FEZ1, TMEM107, ZNF230, YY2, CEP19, PSMB5, ACTL10, RTN4R, TERF1, FASLG, H4C12, PARS2, LPAR5, RBM44, MATK, MID1IP1, TIPE2, SIK1, RPS4X, H2BC4, ZBTB3, PITPNM2, BBS12, PUS3, ZBTB9, NAB2, H4C11, DBF4, AFF3, PPARGC1B, RAB33A, FKBP2, CRTC3, NLN, PEX12, ZNF222, DOLPP1, TMEM216, SERTAD1, ABCC1, C12orf57, GALK1, PLEKHF1, RPP25L, IL23A, TET3, OLFM2, TMEM256, N4BP2, ZFC3H1, SUMO4, ZBTB10, RTP4, RSKR, TBX21, POLR2J3, PKN3, NMUR1, CDK6, MRPL51, USP46, ANXA2R, IRS1, OASL, IGF1R, REC8, NDUFB3, STBD1, CD79B, POLR2J2, ZNF326, MLXIP, PIGA, BCL2, ERMN, ZNF614, IRS2, ZKSCAN4, DRC2, H4C4, C1orf162, PDK1, NKAPD1, TIGD1, ZBTB6, LASP1NB, TMEM102, SYDE2, WDR5B, CCNL1, FAM50B, POU5F2, SLC36A4, ERBB2, BORCS6, SPSB2, ADRB2, GZMA, SERINC5, TARDBP, FUT7, SREK1, ZNF501, ZNF132, ZNF407, PTS, SLC22A23, CXCR3, TYW5, LIME1, RIMBP3, FGFBP3, TTI2, CETN3, IDH1, TUBB4B, C6orf163, ZNF322, SNRPD2, U2AF1, RPS16, HSD17B8, SLAMF7, C1orf50, GAB2, MPZL3, HOPX, MTLN, FOXK1, GFI1, ZNF207, PNP, SDHAF1, COA3, IFI27L2, NOP10, FICD, OTUD7A, TPRG1, TIMM10, H2AC18, PTPRCAP, KLF9, NOTCH2NLB, GPR65, PRR5L, MAD2L1BP, KIFBP, SF1, TSEN34, RNASEH2A, C14orf119, APOBEC3G, CTSK, IGSF9B, GPR18, CCR5, ERLIN1, CLCF1, GSDMB, EXOSC4, CNKSR2, CTPS1, CD52, KCTD11, TMEM187, NRBF2, TNFAIP3, ZNF816, POLR1H, H4C8, H2BC6, CCDC17, GLB1L2, DDHD1, GPR68, ZBED8L, TMBIM1, TRA2B, TIGD6, ZNF20, SPRYD4, ZSWIM3, NFKBIZ, ID3, ARID5B, METTL18, TUBA4A, MT-ND6, DRC8, ZNF57, H3C11, THAP3, CLIC1, GZMM, H2AC19, RNF5, WDR26, REX1BD, PELO, RPL35, CABP4, NAA38, NEU1
Column: 10875_2025_1951_MOESM2_ESM.xlsx-Table_S8-Unnamed_1; 10875_2025_1951_MOESM4_ESM.xlsx-Table_S9-Unnamed_1

Genes (10): CD38, PTPRC, CCR7, CD28, CD34, CD4, CD8A, IL7R, CD27, NCAM1
Column: 10875_2025_1951_MOESM3_ESM.docx-2-Target; 10875_2025_1951_MOESM5_ESM.docx-2-Target

Paper: PMC12586405
